Paper: PMC4148207
Source: Rummagene, which extracts columns of genes from supplementary tables. Genes are given as human symbols even where the study used another organism, and not in the table's order.

Column: v1.xml-Table_2-Gene_Symbol
Genes (9): F3, GSK3B, INSR, IRS1, PIK3C3, PTPN11, STXBP4, TFPI, VAMP2
